Paper: PMC12198385
Source: Rummagene, which extracts columns of genes from supplementary tables. Genes are given as human symbols even where the study used another organism, and not in the table's order.

Column: 41467_2025_60929_MOESM4_ESM.xlsx-Supplementary_Data_2-Supplementary_Data_2_Gene_expression_primer_sequences
Genes (14): CCL5 CSF3 CXCL1 CXCL10 CXCL8 CXCL9 IL1A IL1B IL6 NFKBIZ RELA RPL37A STAT1 STAT3

Column: 41467_2025_60929_MOESM9_ESM.xlsx-Fig_2h-Unnamed_7
Genes (5): CXCL1 CXCL10 CXCL8 IL1B IL6

Column: 41467_2025_60929_MOESM9_ESM.xlsx-Fig_8e-Unnamed_7
Genes (6): CXCL1 CXCL8 IL1B IL6 NFKBIZ STAT3

Column: 41467_2025_60929_MOESM9_ESM.xlsx-Supp_Fig_7d-Unnamed_7
Genes (6): CXCL1 CXCL8 IL1B IL6 NFKBIZ RELA

Column: 41467_2025_60929_MOESM9_ESM.xlsx-Supp_Fig_7e-Unnamed_7
Genes (5): CXCL8 IL1B IL6 NFKBIZ STAT1
